Paper: PMC7889941
Source: Rummagene, which extracts columns of genes from supplementary tables. Genes are given as human symbols even where the study used another organism, and not in the table's order.

Column: 41467_2021_21244_MOESM9_ESM.xlsx-B_Keratinocytes-TNFa
Caption: to mediate cellular crosstalk as observed with the LPS + aIL-10R-DC supernatants (Supplementary Data **6**)  Supplementary Data 6
Genes (5): DIO2, ACKR2, UBA7, DIO3, MAB21L3

Column: 41467_2021_21244_MOESM4_ESM.xlsx-All-Ligand_1
Caption: reconstruct cell communication networks, we curated a comprehensive database of ligand–receptor interactions from the literature3,**1**  Supplementary Data 1
Genes (218): EDN3, IFNA5, BMP7, GDF9, CD58, GDNF, VEGFC, VCAN, EFNA4, CNTF, FASLG, AMH, OSTN, PDGFB, IL17A, GDF1, LIF, SEMA4D, IL36G, IL20, IFNA2, SEMA3F, IFNA17, IL11, CCL19, IL21, SHH, GH1, TXLNA, TGFB1, THPO, VEGFD, HLA-C, CSF3, WNT5A, EDN1, IFNA10, IL25, CD209, HLA-F, IL33, CXCL6, CCL4, MSTN, BMP4, TNFSF10, TNFSF13, IFNK, IL27, IFNW1, CCL11, IL18, BMP2, CXCL8, ICOSLG, IFNB1, IL19, CSF2, JAG2, TNFSF9, IL26, IFNA6, HBEGF, PDGFA, BTLA, IL1B, IL37, IL31, TNFSF4, LCN1, CCL26, TNFSF12, CXCL2, IFNG, MIF, IL23A, IL17F, CX3CL1, PLAU, LTA, LEP, IL9, IFNA16, IL36RN, VEGFB, LTB, GDF10, HLA-B, CXCL9, CCL21, WNT5B, NODAL, EDA, IFNA8, PPBP, IFNL3, CD86, SEMA4C, TNFSF18, TNFSF11, CCL20, IL2, SEMA4A, IFNA14, IL34, PVR, CXCL3, CCL22, VEGFA, CSF1, RSPO4, C3, JAG1, TNFSF13B, CLCF1, IL38, TGFB3, IFNA7, CCL14, IL1A, IFNE, IL4, CCL28, PDGFC, GDF5, IHH, VTN, IL13, IL6, IL24, IFNA4, EFNB1, CCL3, GDF2, TNFSF14, XCL1, CCL2, SEMA7A, FLT3LG, GAS6, PRL, BMP6, IL7, TNFSF15, SLIT1, IL5, GUCA2A, GAST, CALCA, CCL3L1, CCL24, LGALS9, VCAM1, BMP15, CCL1, CXCL5, TSLP, INHBB, CD70, IFNL2, CCL8, IL15, CD80, CXCL11, CCL23, CD274, CXCL16, TGFA, TGFB2, IL1RN, IFNL1, CXCL13, IL17B, KITLG, IL36A, HGF, CCL15, GAL, EGF, IL10, IL22, EFNA5, DLL3, EPO, BMP10, CCL27, AREG, GDF3, EDN2, TNFSF8, IL16, IL12A, FN1, CCL17, CCL25, OSM, IL17C, IL3, PDCD1LG2, INHBA, CCL5, HLA-G, CXCL10, CD40LG, CCL16, CTF1, CXCL12, XCL2, NRTN, IL36B, TNF, CCL13, IFNA21, CXCL1, IFNA1, CCL7, HLA-A, GDF11

Column: 41467_2021_21244_MOESM4_ESM.xlsx-All-Ligand_2
Caption: reconstruct cell communication networks, we curated a comprehensive database of ligand–receptor interactions from the literature3,**1**  Supplementary Data 1
Genes (7): INHBB, EBI3, CRLF1, IL12A, LTA, IL12B, CSF1

Column: 41467_2021_21244_MOESM4_ESM.xlsx-All-Receptor_1
Caption: reconstruct cell communication networks, we curated a comprehensive database of ligand–receptor interactions from the literature3,**1**  Supplementary Data 1
Genes (175): MERTK, TNFRSF11A, TNFRSF10A, ROBO1, KIT, IL31RA, FZD2, OSMR, IL3RA, IL22RA1, FLT1, CCR10, CXCR3, FCGR2B, CCR4, FZD5, CALCRL, LMBR1L, NOTCH4, IL12RB1, TNFRSF14, IL10RA, PLXNC1, CD226, TNFRSF8, FLT4, CSF3R, IL1R2, CNTFR, PDGFRB, TNFRSF4, IL17RB, PLXNB1, IL23R, CXCR2, ACVR1C, IL18R1, TNFRSF17, GUCY2C, NRP2, CTLA4, LILRB1, CX3CR1, IL1RAPL1, PLXND1, IL2RA, CD27, TGFBR1, GFRA2, IL21R, C3AR1, IL13RA1, CCR5, CXCR5, EPHA7, TNFRSF1B, IL4R, CD4, NOTCH1, EPHB2, EPOR, IL10RB, ROBO2, IL11RA, TNFRSF10D, IL20RA, CCR3, NRP1, CCR9, LGR5, STX3, FZD7, CCR6, CALCR, ITGAV, CCR7, CD2, CR2, EPHA4, CD96, CCKBR, FZD9, CCR8, IL13RA2, ICOS, PLXNB2, STX1A, IL15RA, ICAM3, ACVR1, CCRL2, IL36R, FZD1, PTCH2, EDA2R, XCR1, IL27RA, FLT3, PLAUR, IFNAR1, TNFRSF1A, PLXNB3, IL1R1, TNFRSF25, TNFRSF9, LGR4, MET, HAVCR2, CXCR4, LIFR, TNFRSF13B, CD44, TNFRSF10B, IL6R, IL1RAPL2, HRH4, CD72, SIGIRR, CD28, EDNRA, TNFRSF12A, FZD3, NOTCH3, IFNGR1, FAS, EPHA3, CSF2RA, EDAR, EDNRB, TNFRSF13C, EPHA2, STX4, BMPR1A, GALR2, IL22RA2, TNFRSF18, CCR1, PRLR, NOTCH2, TNFRSF6B, GFRA1, IL9R, LTBR, TNFRSF11B, EGFR, CD74, PDGFRA, CCR2, TNFRSF10C, BMPR1B, ACVRL1, NPR3, ITGA1, PTCH1, CXCR6, GHR, CSF1R, LEPR, ACVR1B, FZD10, PDCD1, IL7R, CXCR1, EPHB1, ERBB4, CD40, FZD6, ITGA9, MPL, FCGR3B, KDR, IL17RA, IL33R, IL5RA, FZD8

Column: 41467_2021_21244_MOESM4_ESM.xlsx-All-Receptor_2
Caption: reconstruct cell communication networks, we curated a comprehensive database of ligand–receptor interactions from the literature3,**1**  Supplementary Data 1
Genes (31): RAMP2, IL17RE, IL20RB, IFNGR2, IFNAR2, IL6ST, RAMP1, SIGIRR, RET, IL12RB2, OSMR, IL17RC, BMPR2, ITGB1, IL12RB1, CRLF2, IL2RB, ACVR2B, LRP5, TGFBR2, ACVR2A, IFNLR1, IL10RB, IL1RAP, RAMP3, LRP6, IL18RAP, IL4R, IL2RG, CSF2RB, AMHR2
